Paper: PMC5663045
Gene lists read by software from the paper's tables and supplementary files (Rummagene). Names were converted to human gene symbols, whatever the organism studied; row order is not kept.

Column: 40478_2017_479_MOESM2_ESM.xlsx-HGG1-Gene
Caption: available for 9 patients. Samples were sequenced with an average coverage of 69X (range 3.5–**2**)  Somatic and putative somatic mutation information for 16 pairs of pHGGs analyzed in this study. (XLSX 301 kb)
Genes (7): TP53, ADGRD1, BORCS8-MEF2B, RALGAPA2, ESRP2, H3-3A, SHROOM1

Column: 40478_2017_479_MOESM2_ESM.xlsx-HGG2-Gene
Genes (12): SOX10, PLCE1, HNRNPDL, LRTOMT, SAMD8, TNFRSF10D, H3-3A, PRLH, TTN, SSH3, TP53, RANBP2

Column: 40478_2017_479_MOESM2_ESM.xlsx-HGG3-Gene
Genes (19): ITGAD, MSH4, CDC5L, KLHL38, HKDC1, WDR64, C5, DHPS, TLR1, MUC16, HTRA1, TP53, SMG7, MAGED2, S1PR3, VPS51, POU6F2, H3-3A, PTBP2

Column: 40478_2017_479_MOESM2_ESM.xlsx-HGG4-Gene
Genes (32): TLR7, NEURL4, FBXO33, GIMAP6, AQP1, SRSF11, PCDH19, PDZD4, PIK3CA, CCDC22, SYNRG, CCDC166, ATXN1, TRAK2, ACVR1, OR5K2, CCDC50, H3C2, KLK9, RAPSN, ZC3H11D, TACC2, ATRAID, LARP6, ZFP2, KLF12, FLG2, SLC2A14, HPS1, CYP2E1, GIMAP1-GIMAP5, FLNA

Column: 40478_2017_479_MOESM2_ESM.xlsx-HGG5-Gene
Genes (43): ZNF208, CA11, HCLS1, MMP27, GNAT2, HROB, AGL, TMEM86B, CCDC150, FLG, SGSH, ZNF546, PTP4A3, TNFRSF1B, TOPAZ1, SPATA31E1, TLE1, AP4M1, PJA1, COL1A2, H3-3A, PDCD1, NOTCH2, FBXL7, TP53, MAG, ABCA13, ADGRB3, NAALADL1, PDGFRA, SETD1B, HSPA4L, KRT16, ALKBH8, PLXNB3, UNC13D, UGT2B11, QRICH1, UBR2, MYH2, ATRX, TTC12, MYMK

Column: 40478_2017_479_MOESM2_ESM.xlsx-HGG6-Gene
Genes (31): NCOR2, RYR2, HMGXB4, GRIP1, NOX1, PKHD1L1, TP53, SUPT6H, ABCB1, ZP4, USP48, PCDHGB6, RRP1, ARHGEF6, IDH1, SHC3, TENM4, H1-2, FBXL7, ABHD18, POLQ, TAF1B, TRPV5, GRIN3B, ITGB2, ZNF121, ATRX, CEP97, PDS5B, MED12, PZP

Column: 40478_2017_479_MOESM2_ESM.xlsx-HGG7-Gene
Genes (11): POC1A, MED16, KCNN2, ATRX, FUNDC2, UPF2, ADGRE2, IDH1, TP53, AR, LHX2

Column: 40478_2017_479_MOESM2_ESM.xlsx-HGG8-Gene
Genes (21): TDG, ERBB2, ATRX, ZFP36L1, PCDHA9, NODAL, P3H2, AKNA, LRCH2, ZNF836, ERAP2, CDKN2A, RIPK2, PAPSS2, UNC13D, CLCN5, TP53, UGP2, EP300, DTHD1, IVL

Column: 40478_2017_479_MOESM2_ESM.xlsx-HGG9-Gene
Genes (16): R3HDM1, LYPLA2, ADORA2A, CAPN13, KRTAP5-5, ZMYND11, LZTR1, LIX1L, ASCC3, ASB11, CHCHD4, WWC2, SYT10, OR52K2, ATRX, TP53

Column: 40478_2017_479_MOESM2_ESM.xlsx-HGG10-Gene
Genes (20): KIF15, TSC2, OIT3, KMT2D, XYLT2, TAS2R43, WDFY3, DST, MYH2, SLC27A4, SETD5, TP53, MAP3K4, BCOR, DNAJC13, GRM3, BAZ2A, EGFR, BMP1, CAMKV

Column: 40478_2017_479_MOESM2_ESM.xlsx-HGG11-Gene
Genes (679): SNX13, MAP4K4, RPS6KA4, EMILIN2, ATP4A, ATF4, PLA2R1, MYOM3, INSR, PDPN, DMD, UMODL1, TOP3A, SLC22A8, NUP214, PDCD11, SEC13, TPR, NTRK3, CC2D1A, SHROOM3, NLRP7, QTGAL, TWF2, NTN1, HCN2, MYLK3, TMEM132C, GET3, COL17A1, KANK2, ZNF225, CAND2, MAGOH, TRIML2, KCNJ8, BRAP, SORCS3, BSN, NINL, ZNF296, PRG4, SLC18A3, BTAF1, QNG1, POLR3A, DOCK1, EEF2K, CROCC, SPHKAP, ALPK1, TP53, SRGAP1, FBN3, ACCS, LRGUK, SLC19A3, FASLG, APC2, STAB1, MTOR, ERBB4, NUP54, BNIP5, GRAP, GPR179, AVPR1A, EXPH5, CELSR2, MCM4, ARID1B, RASEF, PTCH1, ZSCAN22, TTN, SLC5A2, ROBO3, SIL1, SEMA4C, RBM19, OR4C15, ABCC9, AGO1, NPNT, SLCO3A1, ADCY7, HIVEP2, AGAP1, TBCB, PIWIL3, OR5C1, SLC12A7, PRRC2B, TRIM42, KANK4, RAI14, THAP3, LAMA3, OTOA, CCDC9, HDAC9, PRKD3, SCN10A, FGFR4, TMEM266, OR5L2, SPSB4, B4GALNT3, C16orf89, PIAS2, SLC15A4, SMYD2, PTPRR, CEP83, TWIST2, RYR3, RGS12, MIS18BP1, MOAP1, RPGRIP1, HEATR1, NTN5, PKLR, ZSWIM1, OR6C4, CDCP1, EEF1D, PRXL2A, THPO, ARPC1A, MLLT10, AMBRA1, XRN2, KCNAB2, NEDD4, ZNF688, CDKAL1, SMPD4, ABCA3, ABCA13, FAP, PDGFRB, SPHK2, MCOLN2, CAPN13, CD163, ISLR2, ADM5, CACNA2D4, TAB1, DST, ARMC6, GCM1, ZPBP, SPOCD1, ROCK1, SNAP23, CDKN2A, ARSG, ARHGEF9, C8A, TRPM4, HACL2, GPR137, BMP6, TMEM150A, YIPF6, PRKAG2, CCDC185, FAT2, SPOCK1, NOTCH1, NEU3, MYO5B, OTOG, PLPP7, IGSF1, INPP4A, ATP9A, ARFGAP3, ZFP69B, BCAS3, ARHGAP24, SPATA6, C16orf95, SCN2A, SCNN1G, SLC25A46, INKA2, CHST6, ACAD10, PKD1L2, F11, ASB2, XPR1, IKZF1, PES1, MYO9B, RPL32, OR4K2, TAF1B, PSMD3, SPEF2, VPS37A, TENM1, DLL3, TCERG1, BFSP2, SCP2, MAGEC1, WDR62, AMIGO2, ZNF93, SACK1E, CABIN1, AACS, MAP2K6, CAPN5, AJUBA, MAST4, ANKFY1, BCOR, MINDY2, TLN1, AGBL5, FOS, LAMA2, NCOA6, FASN, ZZEF1, ADSS1, DAGLA, CSMD1, ARHGAP39, NIBAN3, USH2A, ADPRHL1, MBD5, BCL2, PRMT3, LCN1, MLEC, NUP133, SLC10A7, RTN2, H1-5, ADAMTS9, MAST3, OR1L1, MMS19, PRELID2, NHSL1, MYH8, TJP2, SLC27A6, RFTN2, NGFR, SMC1A, LIPE, PAM, ME3, VAV1, ZNF33A, PEAR1, RPTN, JAK1, CHCHD5, CEP295NL, KMT2C, BLTP1, ZNF469, PAPPA, DEPTOR, TNRC18, TARBP1, HMCES, LPXN, CA6, RAD54L2, USP36, GATA6, ATP2A1, THOC6, IP6K2, ARHGEF10L, MYO1E, ELMO3, ARAP3, MED12L, CCNP, LHX5, COL5A2, SUPT20H, NDRG1, PCSK1N, GRIA2, ASB18, ZNF646, SYT12, LSM14B, PHACTR1, SMAD6, SHBG, KDM6A, OXSR1, OPN4, CHD6, SLC66A2, LRP6, BRPF3, PSMD9, F5, RFX4, HECW2, PRKX, PLXNB3, EMILIN1, ZNF792, SCN9A, TONSL, TAS2R43, TTLL1, MEX3A, CRYAB, CACNA1C, RAPGEF2, MTMR1, RB1CC1, TMEM131, TRO, JMJD8, KCTD1, AOC1, RNF121, LIPG, LRRC24, KCNQ5, AFM, POLL, CTNNA1, PIK3CD, UNC5C, SPTAN1, MAN2B2, IFFO2, FBN2, OR10A4, BSPRY, TSHZ3, WDR38, OXR1, RNF141, WTAP, PHIP, ZSWIM5, MS4A1, ASGR2, TAS2R20, CSF1, RNF31, KLHL40, CNGA4, LGSN, WIZ, HYDIN, SLCO5A1, NARF, R3HCC1, SMYD5, CAV3, ATP5F1D, CLDND1, TBXA2R, GRIN2C, MEF2A, ANXA4, DPEP2, LY9, ADAMTS18, RTEL1, ADGRG4, RASGEF1B, UGT2B11, ELOVL5, HERC1, MTMR4, QSER1, ST6GALNAC4, CSRNP2, OBSCN, CFAP52, UBQLN3, NEO1, ZNF281, CD48, ITGA11, OR2T27, CLPX, SPRED3, LRIG3, SOS1, TSR1, TXLNG, NLK, AR, SNAPC4, C5, NUFIP2, ZBTB40, RGS11, EEF1A2, KLHL8, GCK, PDE6A, RAD54B, TJP1, USP40, TDRD6, DCDC1, SCN7A, CCDC136, PDS5B, FSIP2, IBSP, NPEPL1, ATL3, CLK1, KMT2A, PTPRS, ARHGAP33, ZDHHC7, ADGRL1, GNA14, PEX3, ATG13, BRIP1, SEPTIN5, SLC30A10, ZNF226, MCM6, TRHR, ALPG, TFDP1, TTC3, PLEKHO2, DCBLD1, IQGAP2, COL7A1, DLG4, BRF1, SLC26A2, PRR30, SH3GL1, MCM3, CAMK1, AAGAB, TTC5, COL2A1, TNFRSF11A, BAZ1B, GNA11, SUSD1, GRK1, PCDHGB4, IDH2, MAP7D3, PDE6B, SALL4, MORC2, TYW1, IDNK, KAT6A, ASZ1, DNAH14, QSOX2, CEACAM4, PAQR9, GLRA3, ARHGAP44, ZFHX3, DHX37, INO80, WNT9A, ABAT, RABGAP1L, CHL1, SRCAP, PLCZ1, KCNB2, ZNF384, CHRM2, WNK3, ZNF257, IL36B, SPTBN2, CREB3, MAPKAP1, SLITRK3, EIF4G2, ZNF418, ZC3H7A, GRM8, ATAD2, PITPNA, SCML2, ATP1A1, PRDM6, COPB2, MYO10, ZNF341, MVP, RAN, TTC28, PCDH10, MYO18B, ALG11, DPP6, DNAJC18, SLC14A2, KNL1, TSPYL1, NAV3, SCUBE3, KCND1, DNAH10, SON, CBARP, RPL17, NFYA, LPAR4, GRIN2D, GAN, SLC6A6, TEX11, U2AF2, ABHD16B, KCNT2, ITGB3, ATP6V0A4, DSEL, ACO2, CNTRL, GPR142, VPS54, OSBPL1A, CAMKK2, ASXL3, ALX3, ABCC2, RXFP2, PTPDC1, KCNK17, SULT1C2, AP3B1, NWD1, AMIGO3, GRIA1, MTR, PCDHGA8, NAT8, TSPYL4, STAB2, ARIH1, USP47, SIPA1L1, AMOTL1, EFHC1, CTBP1, ZFP64, INTS6, PTPRO, CSF1R, SYT4, BTBD6, DLAT, IL12RB1, MS4A3, PDIA6, VPS51, LRP1B, FAT4, PLAGL2, LAD1, RBFOX2, ANO9, ADGRE2, CFAP44, OLFML2B, FRAS1, LRRC8C, DOP1B, KIAA1549L, TGM7, OR51M1, GPR27, TRAPPC2L, FAM171A1, TDRD3, ZNF500, CEL, DNAH5, ATP13A4, EYS, ATP6V0A1, ADRA1A, CDK13, NEURL1, PLA2G2F, TMED1, LRRC14B, SLIT1, TSC2, ERP44, FER1L6, NONO, STX8, AFG1L, TUBA1C, APC, AP1B1, CNTNAP4, RIT2, TBC1D9, KLB, C9orf85, BCORL1, CTNND2, HUWE1, ADGRL3, C3orf38, LRP8, R3HDM2, SGSM1, MAN2C1, ARFGEF3, GJA5, PRSS36, TNS4, EVA1A, HNRNPUL1, TAB3, MMP3, TRIM3, CDKN2AIP, OPRL1, NAV2, CUBN, MLH1, CEP126, ASTE1, VAV2, NHLRC1, JAK3, PRAM1, ALX4, SLC1A3, R3HDM1, TLE4, IGSF10, CDH20, LRFN3, EPHB1, CACTIN, CPEB3, NF1, AFF2, TSC22D1, MYOCD, FRYL, PDE5A, CHD5, LPAR1, NWD2, GRAMD1B, HDHD2, PPP2R3A, MCF2L2, APPL1, FOSB

Column: 40478_2017_479_MOESM2_ESM.xlsx-HGG12-Gene
Genes (29): SHPK, CDC25C, BRAF, MEOX2, MED12L, ANO4, GNL3L, EPHA8, MACF1, VAMP5, SPNS2, CYP2R1, NSD3, APOBEC3G, ELMOD3, IL6R, ADGRB1, PDE6A, HHLA2, PIK3R3, PTPRM, ANKRD34B, EHHADH, MTCH2, CASK, BMP5, ZNF507, EPHB2, GPR157

Column: 40478_2017_479_MOESM2_ESM.xlsx-HGG13-Gene
Genes (59): PITPNC1, CPA1, FAT1, RPRD1B, ME2, NPY2R, UNC45A, PTCD2, SCG2, ATRX, RPL28, IMMP1L, ODAD2, SOCS7, NR3C2, ZNF561, ACE, FOXI1, MINDY1, BCAN, FBXL4, RYR3, FLT1, FTSJ3, COL4A2, NABP1, EGF, BTBD8, ATP4A, MAP1S, STN1, NCLN, CCDC39, RNF213, TRIM16, VAX2, COL12A1, ARHGAP21, NLRC3, BRAF, LCA5L, EPHA5, TMEM255A, HMGCL, NLRP1, PIK3C2A, TAF2, VLDLR, SENP6, MYOM1, RAB40C, HNF1B, POGK, ALDH1A1, CCR9, FMOD, PKD2L2, COL15A1, MIPEP

Column: 40478_2017_479_MOESM2_ESM.xlsx-HGG14-Gene
Genes (23): PRAMEF7, HEATR1, ITGB4, SLITRK5, CC2D2A, SLC8A3, B4GALNT3, NEUROG2, KDM5C, H3C1, ITIH2, TTLL12, ANTXR1, ATF7, KLHDC3, PRUNE2, PTPRN2, CRISPLD2, LTBP2, MYO15A, ABCA1, PPARGC1B, ITGA9

Column: 40478_2017_479_MOESM2_ESM.xlsx-HGG15-Gene
Genes (33): DNAH5, MYH4, NF1, SENP2, GAL3ST4, RTN3, FRRS1, DOCK3, RPRML, ABCA2, PCDH20, ANK3, ANKRD50, CACNA1H, PPP1R13L, TAFA4, DNAH1, DNAH9, RAD50, COL12A1, TMPRSS6, OXGR1, ATRX, GEMIN4, TNFRSF10B, EYS, GMEB2, ARHGAP17, SLFN11, TELO2, ECD, ITGAD, BANK1

Column: 40478_2017_479_MOESM2_ESM.xlsx-HGG16-Gene
Genes (12): NF1, CACHD1, ZDHHC1, BPIFB4, AGFG2, LIMD2, PPM1D, CALB1, XPC, ATRX, LOXL2, BMPER
